Paper: PMC10206047 (part 5 of 6)
Gene lists read by software from the paper's tables and supplementary files (Rummagene). Names were converted to human gene symbols, whatever the organism studied; row order is not kept.

Column: Table5.XLSX-GSE41271-greenyellow
Caption: Click here for additional data file
Genes (177): ABCA13 ACBD7 ACSBG1 ADAM12 AGBL2 AKAP14 ALDH1L1 ALOX15 ANKRD40 APOBEC4 AQP5 ARMC2 ATP12A BBS12 C10orf67 C10orf95 C1orf141 C1orf87 C21orf58 C22orf15 C6 CACNG6 CALML4 CAPS CAPSL CCDC17 CCDC33 CCDC60 CCNA1 CD164L2 CDC42EP4 CERKL CFAP107 CFAP141 CHST9 CIMIP1 CKMT2 CLDN8 CLXN CNGA4 COBL CRISP2 CSPP1 CTXN1 CYP2F1 DEGS2 DLEC1 DNAAF11 DNAH11 DNAH3 DNAH7 DNAH9 DNAI1 DNAI2 DNAI3 DNAI4 DNAI7 DNAJA4 DRC10 DRC2 DRC9 DYNC2H1 DYNLRB2 DYNLT5 DZIP3 EBF3 EFHB EFHC1 EFHC2 EYA1 FABP6 FAM3D FANK1 FBXL13 FBXO15 FOXJ1 GABRP GAS2L2 GFAP GPR162 GRIN3B GRP GSTA1 GSTA2 GSTA3 HYDIN IQCK KATNAL2 KCNB1 KCNE1 KCNH3 KCNRG KRT4 LDLRAD1 LRRC18 LRRC23 LRRC31 LRRC46 LRRC49 LRRIQ1 MAK MAP6 MDH1B MEOX1 MNS1 MORN3 MSMB MYB MYCBPAP NEK11 NEK5 NME5 NTF3 ODAD2 ODAD4 OSBPL6 OXTR PACRG PCDHB7 PDZD4 PIERCE1 PIP PLCB3 PPIL6 PRB2 PRB3 PRB4 PRH2 PROM1 PRSS12 PTPRT PZP RAB36 RBM20 RBM24 RFX2 RGS22 RNF139 ROPN1L RPGR RYR3 SACK1G SCGB1A1 SCGB2A1 SERPINI2 SLC22A4 SLC5A1 SLITRK1 SOX9 SPA17 SPAG16 SPAG17 SPAG6 SPAG8 SPATA18 SPATA4 SPATA6 SPATS1 SPMIP6 SRD5A2 STOML3 STOX1 TEKT1 TEKT2 TEKT3 TEKT4 TNFRSF19 TSGA10 TSNAXIP1 TSPAN1 TTLL10 WDR49 WDR54 WFDC6 ZDHHC18 ZMYND10 ZNF474

Column: Table5.XLSX-GSE41271-lightcyan
Caption: Click here for additional data file
Genes (150): ABCC8 ADCY5 AGT AKR1C4 AKR7A3 APOA1 APOA2 APOC3 ASB4 ASCL1 ASGR2 BAALC BEX1 CALCA CALCB CAMK2B CAMK2N2 CDK5R2 CEBPB CGA CGREF1 CHGA CHGB CHST1 CLEC3A CNN2 CPN1 CRYBA2 CTNNA2 DDC DDO DDX25 DGKG DIRAS3 DLL3 DUSP26 EDN3 ELAVL4 ESRRG FGFR4 GABRR1 GAL3ST1 GALNT13 GAP43 GAS2 GC GP2 GRIN2C GRM8 GUCA2A GUCA2B GUCY2C HES6 IGFBP1 IL17C IL19 INA INSM1 ITIH1 KCNA4 KCNB2 KCNJ11 KCNJ6 KCNT1 KIF5C KLK1 KLK11 KLK12 KLK13 LRP1B LY6H MTMR7 MYO7B NEB NEFL NEFM NEUROD1 NOL4 NPM2 NPPA NPTX1 NR0B2 PAGE1 PAGE4 PCK1 PCSK1 PDXP PGAM2 PHYHIPL PIPOX PITX2 PPM1E PPP1R1A PPP2R2B PRAP1 PROC PROX1 PTPRN PTPRN2 RAB3B RET RGS7 RHOD RIBC2 RIMBP2 RNF183 RNF186 RPRML RTBDN S100A11 SCG2 SCG3 SCG5 SCGB1D2 SCGN SCN3A SCN3B SERPINA10 SERPINA11 SERPINA6 SEZ6L SH3GL2 SLC35D3 SLC35F1 SLC38A3 SLC5A2 SLC6A17 SNAP25 SNAP91 SST ST18 STMN2 SV2A SYP SYT14 SYT4 TACSTD2 TAGLN3 TCERG1L TEX101 TFAP2C TFF3 THAP7 TRIP6 TTR TUBB2B UGT3A1 VGF VTN WNT11

Column: Table5.XLSX-GSE41271-lightgreen
Caption: Click here for additional data file
Genes (127): ABCB9 ACAD10 ACOX3 ADCK5 ANAPC2 AP2A2 ARHGEF16 ATP13A2 ATXN7L2 BCAP31 BCAR1 BCL9L BLTP1 BPI C1QTNF2 C1orf159 CDC42BPB CHTF18 CNNM3 CNOT12 CNTFR COMMD8 DECR2 DGCR2 DGKQ DOCK6 DUS1L EME2 EPHB4 EXTL3 FAAH FBXL6 FBXL8 FGFRL1 FUT3 G6PC3 GDPD3 GLIS3 GOLGA2 HCN3 HIP1R HSF4 HYCC1 IDUA IFT140 INPP5E KATNB1 KATNIP KLHL13 KLHL17 LGALS12 LIMK1 LRP5 LYNX1 MTA1 MUC20 NAT9 NME3 NOXA1 NPLOC4 NSUN5 NUDT22 NUMA1 NUP188 OPLAH ORMDL3 PACS1 PACS2 PBX3 PDIA3 PELP1 PHKG2 PICK1 PKN3 PLEKHH3 PLXNB1 POLM POMT2 POR PPP1R10 PPP2R3B PPP5C PRPF3 PTDSS2 RAB40C RAD9A RAP2A RBCK1 REEP6 RFX1 RGL2 RGS14 RHPN1 RNF123 SAMD4B SARS2 SCAMP4 SETDB1 SH3BP5L SIX5 SLC24A2 SLC25A22 SLC25A35 SLC26A6 SLC45A4 SREBF1 STRN4 SUOX SYT17 SYTL1 TBC1D1 TESK1 TGM3 THOC1 TMCO4 TMEM62 TNIP2 TRIM11 TRMU UBE2O VPS18 ZDHHC24 ZFP28 ZMIZ2 ZNF341 ZNF419 ZNF618

Column: Table5.XLSX-GSE41271-lightyellow
Caption: Click here for additional data file
Genes (109): ACY3 ADH6 ALB ANKS4B ANXA10 ANXA13 APOBEC1 ARL14 B3GALT5 BCAS1 C4BPB CAPN5 CASR CCDC50 CCK CDH17 CDX2 CEACAM7 CHST4 CIDEC CLCA1 CLDN2 CLRN3 CREG2 CRP CYP2C18 CYP2C9 CYP4F12 DCDC2 DUOX2 EDAR ENTPD8 EPS8L3 F5 FOXA3 GKN1 GLYCTK GPR35 HGD HMGCS2 HNF4G HSD17B2 IHH IL22RA1 INSC ITIH2 LEFTY1 LGALS4 LRRC19 LYPD2 MUC12 MUC13 MUC17 MUC5AC MUC6 MYBPC1 MYOM3 NHERF4 NMUR2 NPC1L1 OLFM4 ONECUT2 PIWIL4 PLEKHH1 PRSS1 PRSS2 PRSS3 PSCA PTPRH RDH12 REG1A REG4 SEMA4G SERPINA5 SFRP5 SIM2 SLC15A1 SLC28A2 SLC39A5 SLC3A1 SLC7A9 SLC9A2 SPINK4 SULT1B1 SYT13 TCN1 TESC TFF1 TFF2 TINAG TM4SF20 TM4SF4 TM4SF5 TMPRSS3 TRAK1 TRIM15 TRIM31 TRIM54 UGT2A3 UGT2B11 UGT2B17 UGT2B28 UGT2B4 UGT2B7 UPK1B USH1C VIL1 VILL VNN1

Column: Table5.XLSX-GSE41271-magenta
Caption: Click here for additional data file
Genes (256): ABHD12 ACLY ACOT7 ACTG1 ADRB1 ALDOA ALKBH7 ANKRD26 AP1S1 AP2S1 AP3S1 APRT ARF5 ARPC1B ARPC3 ASAH1 ASPN ATP13A4 AVPR1A BAD BANF1 BAX BBLN BNIP1 C12orf57 CBLN3 CDC34 CDC42SE1 CDK2 CDK8 CHCHD5 CHMP1B CHMP2A CHMP5 CLPP COL4A4 COPE COPG2 COX17 COX5B COX6A1 COX6B1 COX7A2 COX8A CSTB CYP1A2 DAD1 DBI DCPS DDIT3 DDT DIAPH2 DNAJC4 DPM3 DPP7 DTYMK DUSP7 ECE2 ECSIT EEF1B2 ELOVL2 EXOSC4 FABP5 FAM86B1 FBN3 FIS1 GHRL GNG10 GNL3 GNPTG GNS GPX4 GSS GTF2A2 GTF2H5 HEMK2 HINT1 HSF1 HSP90AB1 IDH2 IDH3A IFT52 IGF2R ILF2 IMPDH2 INCA1 KCNQ1 KLF8 KPNA5 KRAS KRT10 KRT18 KRT20 L1CAM LAMC1 LIN7B LIPH LSM12 LSM3 LSM4 LSM7 MAD1L1 MAF1 MORN2 MPDU1 MRPL12 MRPL20 MRPL21 MRPL28 MRPL33 MRPL34 MRPL4 MRPL40 MRPL45 MRPL53 MRPL54 MRPL9 MRPS2 MRPS24 MRPS33 MRPS34 MT1X MYL3 NDUFA11 NDUFA13 NDUFA3 NDUFB3 NDUFB7 NDUFS5 NOPCHAP1 NOSIP NPB NR2F1 NUTF2 PAQR5 PAX7 PDXK PEX11G PGAM1 PGLS PHPT1 PJA2 PKIB POLR1H POLR3G POLR3K PPIF PQBP1 PRCC PRDM8 PRDX2 PRDX5 PRMT1 PSMB5 PSMC4 PXMP2 RAB11FIP5 RAB9B RABAC1 RANBP1 RFXANK RNF148 RPGRIP1 RPL12 RPL13 RPL13A RPL17 RPL18 RPL26 RPL26L1 RPL27A RPL29 RPL30 RPL34 RPL35 RPL35A RPL36 RPL38 RPL39 RPL41 RPL8 RPL9 RPLP0 RPS15 RPS15A RPS19BP1 RPS2 RPS21 RPS24 RPS26 RPS3 RPS4X RPS5 RPS6 RPS7 RPS9 RPSA RUVBL1 RUVBL2 RWDD3 SART1 SCAMP5 SCAND1 SCNM1 SEC61G SERF2 SERPINC1 SERPINH1 SERTAD3 SF3B5 SFXN1 SIRT7 SLC25A1 SMS SNCG SNRPC SNRPF SRP9 SSBP4 STAT3 STT3A STUB1 SULT2B1 SYCP2 TAF12 TAGLN2 TCEAL8 TEX264 TGIF2 THYN1 TMBIM1 TMEM134 TMEM14A TOP1MT TP53I13 TPI1 TPT1 TUBA1A TXN UBB UQCRB USF1 VPS25 VPS28 WFS1 YWHAZ ZDHHC12 ZMAT5 ZNF283 ZNF414 ZNF415 ZNF433 ZNF540 ZNF541 ZNF653 ZSWIM6

Column: Table5.XLSX-GSE41271-midnightblue
Caption: Click here for additional data file
Genes (152): A2ML1 ADAM23 ADH7 ANXA1 ARHGEF4 ARSI BCL11A BICD1 BMP7 C6orf15 CALB2 CALML3 CAPNS2 CASP14 CD109 CDCP1 CDH3 CDK6 CITED4 CLCA2 CLCA4 CLDN1 COL17A1 COL4A5 COL4A6 COL7A1 CORO6 CPA4 CST6 CSTA CYB5R2 CYP2S1 DKK1 DLX5 DMRT3 DOK6 DQX1 DSC3 DSG3 DST EPHA2 FAM110C FAT2 FBLIM1 FBN2 FBXO17 FBXO27 FHL3 FXYD3 GBP6 GJB3 GJB4 GJB5 GJB6 GPR15LG GPR87 GRHL3 HBE1 HES2 IGFL1 IL1A IL24 ITGA2 ITGA6 ITGB8 JPH2 KCNG1 KLK10 KLK5 KLK6 KLK7 KLK8 KRT13 KRT14 KRT15 KRT16 KRT17 KRT19 KRT5 KRT6A KRT6B KRT6C LAMA3 LAMC2 LETM2 LIMK2 LY6D LY6E LYPD3 MCC MMP10 MYEOV MYPN NRG4 NTRK2 NUDT11 NXN PADI3 PHLDA1 PI3 PITX1 PKP1 PLCD3 PNCK PPP1R14C PTHLH RHCG RHOC RNASE7 S100A10 S100A14 S100A16 S100A2 S100A7 SEC14L2 SERPINB2 SERPINB3 SERPINB5 SERPINB7 SLC13A5 SLC4A11 SLC6A8 SNTB1 SOX15 SPANXC SPRR1A SPRR1B SPRR2A SPRR2D SPRR2E SPRR2F SPRR2G SPRR3 ST6GALNAC2 TGM1 TINAGL1 TMEM40 TMEM74 TMPRSS11D TNFRSF12A TNS4 TRIM29 TRIM7 TRPV4 TTYH1 UCN2 VSNL1 WFDC5 WNT7A XDH YPEL1 ZNF185

Column: Table5.XLSX-GSE41271-purple
Caption: Click here for additional data file
Genes (243): ABCA3 ACAD8 ACADL ACADSB ACE2 ACOXL ACSL5 ACSM3 ADCY9 ADRB2 AGR2 AGR3 AK1 ALCAM ALOX15B ALPL AMOT ANKRD29 APLP2 AQP1 AQP4 ATP10B BAAT BRD1 C1orf116 C1orf198 C4BPA C9orf152 CA13 CACNA2D2 CADPS2 CAMTA1 CAPN2 CCDC28B CCL17 CCL22 CD1A CD1B CD1C CD1E CD207 CD55 CD81 CDH2 CDKL2 CDKL5 CEACAM6 CFTR CGNL1 CHIA CISH CLDN23 CLIC3 CLIC5 COL4A3 CPAMD8 CPNE2 CPT1C CRTAC1 CTAG2 CTSE CTSH CX3CL1 CYB5A CYP4B1 CYP4X1 DAPK2 DDHD2 DHCR24 DHDH DHRS3 DIO1 DMBT1 DOK4 DPP4 DPYSL2 DUSP6 EGFR ELF5 ELOVL4 ENPP3 ENPP5 EPDR1 EPHA4 EXPH5 EYA2 FBP1 FCER1A FCGBP FCGRT FGB FILIP1 FLRT3 FMO5 FMR1NB FOLR1 FREM2 FST GBA3 GDA GDF15 GGT6 GLS GMPR GNA14 GPC4 GPD1L GPRC5A GUSB HAND1 HHIP HLA-DQB2 HMGCL HOXD1 HPCAL1 HPGD HRK HSD17B4 HSD17B6 ICAM4 IFT57 INSL6 IRX2 IVD JPH1 KCNJ15 KCNK5 KIAA0319L LAMP3 LCT LDLR LGI3 LMO3 LMO7 LONRF3 LRG1 LRRC36 LRRK2 LTA4H MAEL MAGI3 MAOA MAPK10 MGLL MMP24 MMP28 MUC1 MUC15 MVP MYO5C MYO6 NAPSA NINJ2 NPC2 NPY PAGE2 PAGE5 PARD6B PDLIM4 PDLIM7 PEBP4 PGC PHGDH PHYHD1 PIGA PIGR PLA2G12B PLA2G1B PLA2G3 PLA2G4F PMM1 PPP2R5A PPT2 PRKAB1 PRKCE PRL PTCHD1 PTPN13 PTPRE PXMP4 RAB11FIP1 RAB27A RASGRF1 REPS2 RGMA RNASE1 RND1 ROS1 RPS6KA3 RRAD SCARB1 SCGB3A1 SCGB3A2 SCNN1B SDC4 SEC14L4 SELENBP1 SERPIND1 SERTAD4 SFTPA1 SFTPA2 SFTPB SFTPC SFTPD SLC10A2 SLC15A2 SLC17A8 SLC22A3 SLC34A2 SLC41A1 SLC6A20 SMAD6 SMOX SMPDL3B SMTN SNX25 SNX30 SORT1 SOST SPINK5 SPMIP8 SPRED2 ST3GAL5 STEAP4 SUSD2 TAC3 THBS4 TMEM125 TMEM87A TMPRSS2 TNNC1 TP53I11 TRIB1 TRIM55 TRPC6 TSPAN4 UBTD1 UGT3A2 UNC13B USP44 VEPH1 WTIP XAGE3

Column: Table5.XLSX-GSE41271-red
Caption: Click here for additional data file
Genes (566): AASS ABCC6 ABLIM1 ACACB ACTL6A ACYP1 ADAMTSL2 ADHFE1 ADM ADRA1B ADRM1 AFF3 AGMAT AHCY AKAP13 ALDH2 APOBEC3B APOD ARFGEF2 ARHGAP24 ARHGEF2 ARL5B ARL9 ARNT2 ARRB1 ARSD ART5 ASF1B ASNS ASPM ATAD2 ATAD3B ATF2 ATOH8 AURKA AURKB AUTS2 AVPI1 AXIN2 AZU1 BCL2L12 BIK BIRC5 BLM BMP2 BNIPL BOK BOLA3 BRCA1 BRI3BP BUB1 BUB1B BYSL C17orf58 C18orf54 CA1 CACNA1E CAD CALCOCO1 CAPN13 CAPN3 CAPN9 CARHSP1 CBS CBX7 CCDC34 CCDC77 CCNA2 CCNB1 CCNB2 CCND3 CCNE1 CCNE2 CCNF CD300LG CDC20 CDC25A CDC25C CDC6 CDC7 CDCA2 CDCA3 CDCA4 CDCA5 CDCA7 CDCA8 CDH12 CDH18 CDH24 CDK5R1 CDKL1 CDKN2A CDKN2D CDKN3 CDT1 CEACAM8 CEBPD CENPA CENPE CENPF CENPH CENPI CENPM CEP152 CEP55 CES2 CHAF1A CHAF1B CHEK1 CHEK2 CKAP2 CKS1B CKS2 CLEC4F CMAS CNR1 CNTNAP2 COCH COX7B2 CPB2 CRABP1 CRY2 CSAG1 CSE1L CST5 CSTF2 CTDSPL CUBN CYC1 CYFIP2 CYP3A5 CYP4V2 CYP4Z1 CYP7B1 DAAM2 DARS2 DCUN1D3 DENND1A DEPDC1 DEPDC1B DIAPH3 DISP1 DLC1 DMBX1 DMRT1 DNAH17 DNMT1 DNMT3B DONSON DPH2 DPPA2 DSC2 DSP DTL DTNA DUOX1 DUSP14 E2F2 E2F3 E2F7 E2F8 ECT2 EIF4EBP1 ELOVL3 ELOVL6 ENO1 ENTPD7 EPHB2 ERN2 ESPL1 ETS2 EXO1 EXOSC5 EZH2 F11 FADS1 FAM90A1 FAM91A1 FANCB FANCD2 FANCG FASTKD4 FBXO32 FBXO5 FBXW4 FEM1C FEN1 FIGNL1 FIRRM FOSB FOXA2 FOXD1 FOXM1 FRMD5 GABRD GAD1 GAL GANC GAPDH GEMIN5 GEMIN6 GGA2 GGH GLDC GNG4 GNG7 GPC2 GPC5 GPD1 GPI GPR19 GPR37 GPSM2 GPX3 GSTM3 GTPBP4 GTSE1 HABP2 HBQ1 HDGF HECW2 HELLS HHLA2 HLF HMMR HOXA10 HOXA13 HOXA9 HPN HPRT1 HSP90B1 HSPB7 HSPD1 HYAL1 HYLS1 ICAM5 IFT172 IGF2BP3 IL11RA IL17D IL23A INHBE IRX3 IRX5 ITGA10 ITGA8 ITGA9 JUN KBTBD11 KCNG3 KCNK17 KCNK3 KGD4 KIAA0513 KIF11 KIF14 KIF15 KIF18A KIF1C KIF20A KIF23 KIF2C KIF3C KIF4A KIFC1 KISS1R KLF15 KLHDC7B KNDC1 KNTC1 KPTN KRCC1 LDHA LHPP LHX2 LIG1 LIN28B LIN9 LMNB1 LMNB2 LRP2BP LRP4 LRP8 LRRC61 LY6K LYAR LYPD5 MAD2L1 MAD2L2 MAGEA1 MAGEA10 MAGEA12 MAGEA4 MAGEB2 MAGEC1 MAGEC2 MAN2A2 MARCKSL1 MASTL MBP MCM10 MCM2 MCM3 MCM4 MCM5 MCM6 MCM7 MEF2D MELK MEST MIF MIX23 MKI67 MLPH MND1 MPHOSPH9 MRPL11 MRPS12 MRPS17 MSLN MTBP MTHFD1 MTHFD1L MTHFD2 MXD4 MYO9A MYOM2 MYOZ1 MYOZ3 MYRIP NCALD NCAPG2 NEDD4L NEFH NEIL3 NEK2 NEURL2 NFIX NFKBIB NME1 NMU NOC2L NOSTRIN NPFFR2 NPM3 NR3C2 NRAS NRM NSUN7 NUDT1 NUF2 NUP155 NUP210 NUSAP1 OIP5 OR8G5 OTX1 PACSIN2 PAICS PAQR4 PAWR PAX9 PBK PBXIP1 PCMTD1 PDCD5 PDCL3 PDRG1 PDSS1 PER2 PER3 PFKFB4 PFKP PHF19 PIF1 PIK3R1 PIP5K1B PKMYT1 PKP2 PLA2G10 PLEK2 PLEKHH2 PLEKHJ1 PLK4 PNMA2 POLA2 POLE2 POLQ POLR2D POLR2I POLR2J POLR3D POP1 POU4F1 PPAT PPFIBP2 PPIH PPP1R15A PRAME PRC1 PRDM16 PRDM6 PRELID1 PRIM1 PRKAA2 PRR11 PSAT1 PSENEN PSMB3 PSMC3IP PSMD3 PSPH PSRC1 PTGES2 PTRH2 PTS PTTG1 RAB17 RAB7B RACGAP1 RAD51 RAD51AP1 RAD54B RAD54L RAI2 RAMP2 RBL1 RBPMS RCE1 RCOR2 RDM1 RECQL4 REEP4 RFC2 RFC4 RGN RGS20 RHOBTB2 RIC3 RMI1 RNASEH2A RNF39 ROBO2 RORC RPA3 RPL36A RPL39L RPP40 RPS23 RPS6KA2 RRM2 SACK1A SASS6 SBSN SCNN1A SCTR SCUBE2 SEC61A2 SENP5 SERINC5 SFXN4 SGCA SGPL1 SH3BGRL2 SH3BP5 SHANK2 SHROOM4 SIDT2 SKP2 SLC12A3 SLC16A4 SLC16A5 SLC26A9 SLC2A1 SLC37A3 SLC44A4 SLC6A15 SLC6A16 SLC7A1 SLCO5A1 SMARCD3 SMC2 SMC4 SNRPB SNRPD2 SOD3 SORBS1 SORBS2 SORCS2 SPAG4 SPC25 SPDEF SRPK1 SSBP2 ST6GALNAC6 STC2 STIL STMN1 STRA6 SYT15 TACC3 TAF7L TBC1D7 TCEA3 TCF19 TDRD10 TDRD5 TDRD6 TEAD4 TEX15 TFDP1 TH TIMM10 TK1 TMC5 TMEM130 TMEM132A TMEM31 TMEM38B TMPO TNNI3 TNNT1 TNS1 TOP2A TPX2 TRIM28 TRIM8 TRIP13 TROAP TSNARE1 TTK TUBB3 TUBG1 TXNDC11 TYMS UBE2C UBE2S UBE2T UCK2 UHRF1 UNG VAPA VIPR1 VRK1 VSIG2 WASF1 WDHD1 WDR12 WDR62 WDR76 WWC3 XPO5 XRCC3 YIF1B ZBTB16 ZBTB20 ZBTB4 ZFP2 ZIC2 ZMYND12 ZNF239 ZNF581 ZNF607 ZNF695 ZSWIM5 ZWINT

Column: Table5.XLSX-GSE41271-royalblue
Caption: Click here for additional data file
Genes (57): ABTB1 ACTN1 ADCY4 ARHGAP11A CACNA1C CALD1 CDH6 CDK5 CNTNAP1 COL13A1 COL14A1 CORO2B CSDC2 CYGB EDN1 EDNRA EFEMP2 FAM43A FZD4 GAS6 GFOD1 GPR4 HEY2 HEYL IGFBP4 KHK LAMC3 LRRC32 LZTS1 MEIS1 MFGE8 MUSTN1 NKD2 NOTCH4 PCSK5 PDE5A PDGFB PEG3 PLVAP PPP1R14A PRICKLE1 RGS2 ROBO4 SHANK3 SLC44A2 STARD13 SYDE1 SYNPO2 TBX2 TCF4 TGFB1I1 TIPE1 TPM2 TSPAN18 TSPAN9 USHBP1 VIP

Column: Table5.XLSX-GSE41271-salmon
Caption: Click here for additional data file
Genes (158): A4GALT ABL2 ADAMTS2 AEBP1 AFAP1L2 ANGPT2 ANGPTL2 ANK3 ANTXR1 BGN BKGD BRCA2 C1QTNF1 C5 CCDC8 CD248 CDC42EP5 CHSY1 CILP CLEC11A COL10A1 COL11A1 COL12A1 COL15A1 COL16A1 COL1A1 COL1A2 COL22A1 COL3A1 COL4A1 COL4A2 COL5A1 COL5A2 COL5A3 COL6A1 COL6A2 COL6A3 COL8A2 COMP COPZ2 CPZ CRISPLD2 CSMD2 CST1 CTHRC1 CTSK CYP26A1 DACT1 DIO2 ECHDC3 EMILIN1 F2R FAM3B FAP FBLN2 FBN1 FGFR1 FHL2 FHOD3 FLNC FMO1 FN1 FNDC1 FRMD6 FSCN1 FSTL1 GAS1 GJB2 GLI2 GLT8D2 GNMT GPC6 GPLD1 GREM1 GUCY1A2 HOMER3 HS3ST3A1 HTRA3 IGF2 IGFBP3 IGFBP5 IGFL2 IL12B ISLR ITGA11 ITGB5 KIF26B KLHDC8A KLK4 LAMB1 LOX LOXL1 LRP2 LRRC15 LUM MAN1A1 MAP4K4 MARCKS MEGF11 MEIS3 MFAP2 MFAP5 MMP11 MMP2 MMP3 MN1 MXRA5 NID2 NOX4 NUAK1 OLFML2B OR51E1 PCOLCE PDGFRA PDGFRB PGF PLD1 PNMA5 POSTN PRRX1 PRRX2 PXDN RARB RASGRF2 RBP1 RCN3 RGS4 ROR2 SERPINE2 SERPINF1 SFRP2 SFRP4 SH3GL1 SH3PXD2B SLC12A8 SMO SNAI1 SNAI2 SNCAIP SPHK1 SPOCD1 SPON2 SRPX2 STK32A SULF1 SULF2 TAC1 THBS1 THBS2 THY1 TNFAIP6 TNFSF4 TRAM2 TRIM71 UNC5B VCAM1 WWC1 ZNF365

Column: Table5.XLSX-GSE41271-tan
Caption: Click here for additional data file
Genes (164): ACOX2 AFMID ANKRA2 ANKRD36 APOL4 ARHGEF10 ARHGEF12 ARID4A ATP13A3 ATRX B3GALNT2 BCOR BDP1 C17orf75 CAMK2D CBX5 CCDC14 CCDC7 CDC42BPA CEP170 CHD2 CLDN4 CLEC4C CLK4 CREBBP CSNK1A1 DDX17 DDX6 DMTF1 DNALI1 DORIP1 ENAH EPB41L5 EXOC4 EXT1 FAT4 GALNT11 GARNL3 GCC2 GEMIN8 GMCL1 GMPPA GSTM4 HESX1 HIPK3 HMBOX1 HMGA1 HOXA6 HSPA5 IFT54 IGF2BP1 IL6R IL6ST IRAK1BP1 JMY KIAA0232 KIAA1328 KIAA1958 KLHL15 LBR LPGAT1 MACF1 MBNL3 MBOAT2 MEF2A MPND MPP7 MRPS25 MYBBP1A MYSM1 NDUFC2 NFAT5 NHLRC2 NKTR NPAT NR2C2 NUFIP2 OGT OLFM2 ONECUT1 PAK2 PAM PCBD2 PCDHAC1 PCDHAC2 PCM1 PDPR PHF6 PHIP PIGL PIN4 PNN POGZ POLR1G PRICKLE2 PTPN21 PURA RAB12 RANBP10 RASA2 RAVER2 RBAK RBM12B REST RNF5 RNPC3 RORA SCML1 SCRN3 SDCCAG8 SETX SLC16A7 SLC22A5 SP100 SPATA13 STIM2 STK33 SYDE2 SYNJ2 TAOK1 TARBP1 TAS2R14 TBC1D23 TCEA1 TEAD3 TES TEX9 TIA1 TMOD3 TRDMT1 TRIM38 TRIM59 TRIM61 TRPC1 TSC22D4 UHMK1 USP33 USP54 VAPB VPS13A VPS13B VPS13C WDR43 ZBED5 ZBTB10 ZCWPW1 ZKSCAN1 ZMYM2 ZNF10 ZNF124 ZNF211 ZNF287 ZNF395 ZNF431 ZNF471 ZNF507 ZNF525 ZNF529 ZNF558 ZNF559 ZNF660 ZNF700 ZNF83 ZRANB1

Column: Table5.XLSX-GSE41271-turquoise
Caption: Click here for additional data file
Genes (1809): A4GNT AADAC ABCA12 ABCA2 ABCA7 ABCB8 ABCC4 ABCD3 ABHD11 ABHD8 ABT1 ABTB2 ACADM ACADS ACAT1 ACAT2 ACBD4 ACE ACO2 ACOT4 ACOT8 ACOX1 ACSL3 ACSM1 ACTL8 ACTN2 ACTN4 ACTR5 ACVR2B ADAM10 ADAM33 ADAMTS12 ADCY2 ADCY7 ADCYAP1 ADH4 ADK ADNP ADORA1 ADORA2B ADRA2A AFF1 AFF4 AGPAT2 AGPAT4 AGPAT5 AGRN AGTR2 AHSA1 AHSG AIFM1 AKAP10 AKAP5 AKAP6 AKAP8L ALAS1 ALDH18A1 ALDH1A2 ALDH8A1 ALDOB ALG1 ALG14 ALKBH3 ALKBH8 ALPP ALS2CL AMACR AMD1 AMDHD2 AMHR2 ANGPT4 ANGPTL7 ANKRD35 ANKRD37 ANKRD44 ANKRD45 ANXA11 ANXA2 AP2B1 APBB2 APEX2 APOL2 APOL6 APOM APP AQP11 ARF3 ARF4 ARFGAP1 ARFRP1 ARHGAP10 ARHGAP22 ARHGAP26 ARHGDIA ARHGEF1 ARHGEF10L ARHGEF5 ARHGEF9 ARK2C ARL11 ARL16 ARL2 ARL6IP6 ARMCX3 ARMCX6 ARRDC2 ARRDC3 ARSA ARSG ARSJ ART4 ARVCF ASB2 ASB9 ASCL2 ASF1A ASPH ASRGL1 ATAD3A ATF6 ATF7IP2 ATG10 ATG16L2 ATP10A ATP1A3 ATP1B1 ATP2C1 ATP6V0D1 ATP6V1E2 ATP7A ATP8A1 ATP8B3 ATP9B ATXN3 AUH AURKAIP1 AVIL AZGP1 B3GALT4 B3GNT6 B3GNT7 B4GALNT2 B4GALT5 BAG1 BAG3 BAG4 BAIAP2L1 BARD1 BARX2 BBS4 BCAR3 BCKDHB BCL10 BCL2L1 BCL2L14 BCL7A BCR BDKRB2 BET1 BFAR BICC1 BID BIN1 BLNK BLVRB BLZF1 BMAL2 BMF BMP3 BMP5 BMP8B BMPR1B BMX BRAF BRI3 BRMS1L BRSK1 BTD BTF3L4 C11orf24 C11orf71 C12orf60 C17orf67 C19orf33 C1QBP C1QTNF3 C1orf115 C1orf122 C1orf53 C1orf56 C20orf96 C22orf23 C2orf15 C3orf38 C3orf52 C3orf62 C6orf136 C6orf141 C6orf89 C8A C8G C8orf33 C9 C9orf40 CA11 CA9 CABP4 CACNA1D CACNA1H CACNA1I CACNB1 CALCR CALR CALU CAMK2G CANT1 CAPN1 CAPNS1 CARD11 CASD1 CASK CASKIN2 CATSPER2 CBLB CBX3 CBX4 CCBE1 CCDC110 CCDC12 CCDC127 CCDC15 CCDC18 CCDC47 CCDC51 CCDC69 CCDC71 CCL26 CCNB3 CCNC CCNT1 CCNYL1 CCR3 CCT2 CCT3 CCT4 CCT6A CD151 CD200R1 CD24 CD276 CD2AP CD300E CD320 CD58 CD82 CD9 CD99L2 CDA CDC14A CDC42EP1 CDC42EP2 CDC42EP3 CDCA7L CDH1 CDH20 CDIN1 CDKAL1 CDKN2B CDKN2C CEACAM21 CEACAM5 CELSR1 CELSR3 CEP15 CEP290 CETN2 CFAP68 CFB CFLAR CHCHD1 CHCHD6 CHD3 CHD9 CHMP4B CHMP6 CHPF CHRAC1 CIAPIN1 CIC CIDEB CIMAP1C CINP CITED1 CKAP4 CKLF CKM CLASP2 CLCN4 CLCN5 CLCN7 CLDN10 CLDN12 CLDN9 CLEC4E CLIP2 CLN8 CLOCK CLSTN1 CLSTN3 CMA1 CMKLR2 CMTM6 CNGB1 CNKSR2 CNTN3 COBLL1 COG5 COL18A1 COL9A3 COMMD10 COMMD2 COMT COMTD1 COQ2 CORO1B COX10 COX11 COX8C CPD CPM CPNE3 CPT1A CRADD CREG1 CRELD2 CRIM1 CRMP1 CRNN CROCC CROT CRTC2 CSPG4 CSPG5 CSRP1 CTH CTNNAL1 CTSD CTSF CTTN CTTNBP2NL CXCL14 CXCL16 CXXC5 CYB5D1 CYB5D2 CYB5R1 CYB5R3 CYB5R4 CYCS CYP11A1 CYP21A2 CYP2B6 CYP39A1 CYP3A7 CYP46A1 CYP4F8 CYS1 DAB2IP DAP DAPK3 DAPP1 DBN1 DCAKD DCBLD1 DCHS1 DCK DCLRE1A DCP1B DCST2 DCTN6 DCUN1D5 DDAH2 DDI2 DDX21 DDX27 DECR1 DEFB1 DENND2A DENND3 DENND4C DEPDC7 DERA DET1 DEXI DGKD DHRS2 DHRS4L2 DLG4 DLL4 DLX2 DMAP1 DMC1 DMD DMPK DMRTA1 DMRTA2 DMRTC2 DMWD DNAH10 DNAJA1 DNAJB1 DNAJB13 DNAJC14 DNM1 DNM2 DNMBP DNTTIP1 DOCK4 DOCK9 DOK1 DOK5 DOLPP1 DPAGT1 DPH3 DPM1 DPP3 DPP9 DPY19L2 DRAP1 DSEL DSG1 DSG2 DTX3L DUSP10 DUSP12 DUSP19 DYNLL2 DZIP1L E2F1 E2F5 EBNA1BP2 EBP EBPL ECH1 EEF1E1 EEIG1 EFNB1 EFNB3 EGFLAM EGLN1 EGR4 EHD1 EHD2 EHF EHHADH EIF2AK2 EIF2AK4 EIF4E3 EIF5A2 ELK3 ELL2 ELMOD2 ELOVL1 EML3 EMP2 ENDOG ENO2 ENOSF1 ENPP4 ENSA ENTPD5 ERCC2 ERF ERLIN2 ERP29 ESPNL ETFA ETNK1 ETV1 ETV5 ETV7 EVI5 EXTL2 EYA4 EZH1 F2RL1 F2RL3 F7 F8 FADD FADS2 FADS3 FAH FAIM2 FAM107B FAM3A FAM3C FAM50B FAM78B FAM89B FASTKD2 FASTKD3 FBXL14 FBXL17 FBXO33 FBXW9 FCAR FCRL1 FDFT1 FDPS FER FERRY3 FES FFAR2 FGD4 FGD6 FGF18 FGF2 FGFBP1 FGG FKBP14 FKBP1B FKBP2 FKBP5 FKBP7 FKBP8 FKBPL FLII FOXA1 FOXC1 FOXC2 FOXN4 FRAT1 FRAT2 FRY FSTL3 FTCD FTO FTSJ3 FUBP1 FUT2 FUT6 FUT7 FZD1 FZD2 FZD3 FZD8 FZR1 GABARAPL1 GABBR2 GABRE GADD45G GAL3ST2 GALC GALNT10 GALNT3 GALR2 GAS2L3 GATA5 GBA1 GBE1 GCG GCH1 GCKR GCNT3 GDAP1 GDF5 GDI1 GDPD1 GDPD5 GFPT1 GFRA2 GGCX GIT1 GJB7 GLB1L GLCCI1 GLO1 GLRB GLYATL1 GLYATL2 GNAQ GNG12 GNL3L GNRH2 GOLPH3L GP1BB GPAM GPATCH4 GPBAR1 GPHA2 GPR160 GPR161 GPR171 GPRASP3 GPRC5B GRAMD1A GRB14 GRINA GSN GSPT2 GSTA4 GTF2H3 GTPBP6 GUF1 GULP1 HAGH HAGHL HAO1 HAPLN1 HAX1 HCFC1R1 HCN1 HDAC6 HDDC3 HERC3 HERPUD1 HES4 HEXA HEXIM1 HIBADH HIBCH HINT2 HIP1 HIPK2 HIVEP3 HMBS HMCN1 HMG20B HMGCS1 HORMAD1 HOXA3 HOXA7 HOXB13 HOXB2 HOXB3 HOXB4 HOXB5 HOXB7 HOXB8 HOXC10 HOXC13 HOXC4 HOXC6 HOXC8 HOXC9 HOXD3 HPS3 HRAS HS3ST1 HS3ST5 HS6ST2 HSD17B8 HSF2 HSP90AA1 HSPA12A HSPA1B HSPA2 HSPA8 HSPB1 HSPBP1 HSPG2 HSPH1 HTATIP2 HTR1D HTR1F HTR3A IARS2 IDE IDH1 IER2 IER3 IER5L IFI6 IFRD2 IGF2BP2 IGFBP6 IGFL3 IGSF10 IKBKB IL10 IL11 IL17RC IL17RD IL18 IL1R2 IL4R IMMP2L IMPA2 ING2 INHBB INSIG1 IPO7 IPO8 IPPK IQCC IRAK1 IRF3 IRF7 IRS1 IRS2 ISG15 ISLR2 ITGAV ITGB1 ITGB1BP1 ITGB3 ITIH3 ITIH4 ITIH5 ITM2B ITM2C ITPK1 ITPKC JAG1 JDP2 JOSD2 JPH4 JRKL JUND KATNAL1 KAZALD1 KBTBD3 KCNAB1 KCNAB3 KCNE3 KCNH6 KCNH8 KCNJ16 KCNK1 KCNK15 KCNN4 KCTD11 KCTD15 KCTD3 KCTD7 KDELR2 KDELR3 KIF1B KIF5B KIF7 KIFC2 KITLG KLF10 KLHDC4 KLHL27 KLHL3 KLHL5 KLKB1 KLRC4 KLRK1 KRT9 KRTAP5-7 KTI12 LAMA1 LAMB2 LAMP2 LAPTM4B LARS2 LCAT LCMT2 LCN2 LCOR LDOC1 LEMD1 LEP LGALS3BP LGR4 LGR5 LILRA6 LILRB1 LIMA1 LIPC LIX1L LMAN1 LMAN2 LMBR1 LMBRD2 LMLN LMTK1 LMTK2 LOXL4 LPP LRCH4 LRFN5 LRIG3 LRP11 LRP3 LRRC2 LRRC3 LRRC4 LRRC42 LRRC43 LRRC8A LRRC8D LRRFIP1 LRRN1 LRRTM2 LSAMP LSM11 LTB4R LTBR LTF LYPLA1 LZIC LZTR1 MAFA MAFK MAGEA11 MAGED1 MAGED2 MAGEF1 MAGOH MAL2 MAML2 MAML3 MAN2B2 MANEA MANSC1 MAP1A MAP1B MAP2K2 MAP3K12 MAP3K14 MAP3K15 MAP3K5 MAP3K6 MAP4 MAP4K3 MAP7 MAPK11 MAPK12 MAPK13 MAPRE3 MARS2 MAT1A MATN3 MB MBD3 MBD4 MBTD1 MBTPS2 MC1R MCCC2 MCM8 MCOLN3 MDFI MDK ME2 MED19 MEGF8 MESP2 METRN METTL5 MFAP1 MFAP3 MFHAS1 MGAT2 MGAT4B MGST1 MGST3 MICA MICAL1 MICAL2 MID1 MID1IP1 MIDN MIOX MIPEP MLLT1 MLLT3 MLLT6 MLYCD MMAB MMACHC MMEL1 MMP13 MMP17 MOCOS MOCS3 MOGAT1 MON1A MORC3 MORF4L2 MOV10 MOV10L1 MPI MPL MPZ MPZL1 MR1 MRAS MRPL14 MRPL2 MRPL24 MRPL36 MRPL38 MRPL42 MRPL49 MRPL51 MRPL55 MRPS23 MRPS28 MRPS35 MRPS6 MS4A10 MSX2 MT1E MT3 MTF2 MTFR1 MTM1 MTMR10 MTMR12 MTNAP1 MTSS1 MTUS1 MTX1 MUC16 MUC4 MX1 MX2 MXD1 MXRA7 MYCBP2 MYCN MYH1 MYH2 MYL5 MYO18A MYO3B MYO7A MYO9B MYOM1 N4BP2 NAALADL2 NAB2 NADSYN1 NAGA NAPG NARS2 NASP NAT1 NAT2 NBPF9 NCAM2 NCKAP1 NCOA2 NCOA3 NDFIP2 NDRG1 NDUFB1 NDUFB11 NDUFB6 NDUFS6 NDUFS8 NEDD4 NEIL2 NEK6 NEK7 NEK8 NET1 NETO2 NEU1 NEU4 NFIB NFKB2 NFKBIA NFRKB NFXL1 NFYA NHERF1 NHERF2 NID1 NIP7 NIPSNAP1 NLGN1 NLN NMB NMNAT3 NMUR1 NOLC1 NOTCH1 NOTCH3 NOX5 NPAS2 NPTX2 NR1D1 NR1D2 NR1H3 NRG3 NRIP3 NRK NRXN2 NTRK3 NUAK2 NUBP2 NUBPL NUCKS1 NUDT13 NUDT16 NUDT19 NUDT2 NUDT5 NUDT9 NUP35 NUP37 NXF3 NXPH1 OAT OCA2 OCIAD2 ODF2L OFD1 OPN3 OR7D2 OS9 OSBPL5 OSMR OSR2 OSTM1 OVCH1 OVGP1 OXCT1 OXCT2 OXER1 P2RX2 P2RY6 P4HA2 P4HA3 PAH PANK1 PANX1 PAQR3 PARD3B PARP10 PARP12 PARP14 PAX5 PBX1 PBX2 PBX4 PCBD1 PCCB PCDH17 PCDH20 PCDHA4 PCDHB14 PCDHB16 PCDHB3 PCDHB9 PCDHGA10 PCDHGA12 PCDHGA3 PCDHGB4 PCK2 PCNA PCSK4 PCSK9 PCYT1B PCYT2 PDCD4 PDCD6 PDE1B PDE1C PDE4C PDE4D PDE6B PDE8B PDE9A PDGFA PDGFRL PDIA4 PDIA5 PDIA6 PDK1 PDK2 PDK3 PDSS2 PDZD8 PDZK1IP1 PEAR1 PEBP1 PECR PEG10 PELO PENK PEPD PER1 PEX1 PFKM PFN2 PFN4 PGK1 PGM1 PGM2 PGM2L1 PGM3 PGR PGRMC1 PHEX PHKA2 PHLDA3 PHOSPHO2 PHTF2 PHYH PIGF PIGH PIGK PIGT PIGW PIGX PIK3C2A PIK3C2B PIK3CB PIK3R4 PITPNC1 PIWIL1 PJA1 PKD1L2 PKHD1 PKN1 PKN2 PKP3 PLA2G2D PLAC1 PLAGL2 PLB1 PLCB2 PLCB4 PLCG1 PLCH2 PLD3 PLD4 PLEKHA3 PLEKHA4 PLEKHG3 PLEKHN1 PLOD1 PLP2 PLS1 PLS3 PLSCR1 PLXNA1 PLXND1 PMF1 PML PMPCA PMVK PNKD PNKP PNMA1 PNPT1 POLB POLD4 POLDIP2 POLE4 POLR1F POLR2A POLR2C POLR2L PON1 POPDC1 PORCN POU2AF2 POU2F1 POU6F1 PPA1 PPFIBP1 PPIL1 PPM1F PPM1H PPP1R12B PPP1R12C PPP1R1C PPP1R3D PPP1R9A PPP2R3A PRDX3 PRDX4 PRKACB PRKAR1B PRKAR2A PRKCA PRKCSH PRKD2 PRKG1 PRLR PRMT5 PRNP PRPF39 PRPS1 PRRG4 PRRT1 PRRT2 PRSS16 PRSS35 PRX PSG1 PSG4 PSG9 PSMA5 PSMA6 PSMB6 PSMD7 PSMD9 PTCD2 PTER PTGIR PTGS2 PTK2B PTK7 PTMS PTPRU PTPRZ1 PUS7L PUSL1 PVR PXN QDPR QPCT QPCTL QPRT QTRT1 R3HCC1 RAB11B RAB11FIP3 RAB11FIP4 RAB13 RAB1B RAB23 RAB34 RAB38 RAB3A RAB3D RAB3IL1 RAB4A RAB6B RABGGTA RABL3 RAET1G RAG1 RALGPS2 RAMP1 RAN RAPGEF1 RAPGEF3 RAPH1 RARA RASD2 RASL11A RASSF3 RASSF6 RASSF8 RB1 RBBP5 RBBP8 RBKS RBL2 RBM10 RBM15B RBM25 RBM39 RBMS2 RBP2 RCBTB1 RDH10 RDX REEP3 REV3L REXO1 RFC3 RGPD1 RGS13 RGS17 RGS9 RHBDL2 RHBDL3 RHBG RHOBTB3 RHOF RHOH RHPN2 RIMS3 RIN1 RIT1 RNASE4 RNF113A RNF150 RNF166 RNF175 RNF187 RNH1 RNPEPL1 ROBO3 RP1L1 RP2 RPL28 RPL37 RPS6KA1 RPS6KA4 RPUSD3 RRAGD RRAS2 RRBP1 RRS1 RSRC1 RTN2 RTN4IP1 RTN4R RUFY3 RUNX1 RUNX2 RUSC2 RXRG RYR1 RYR2 S100A5 S100A6 SALL1 SAMD10 SAMD11 SAMD14 SATB2 SBF2 SCAP SCD SCD5 SCEL SCGB2A2 SCN1B SCN9A SCNN1D SCO1 SCPEP1 SCRN2 SDF2L1 SDF4 SDHA SDK1 SDK2 SEC14L5 SEC23A SEC23B SEH1L SEMA3A SEMA3B SEMA3E SEMA3F SEMA4C SEMA5B SEMA6C SEMA6D SEMA7A SEMG1 SEMG2 SERPINA1 SERPINA4 SERPINB8 SERTAD1 SESN3 SESTD1 SETBP1 SF3A2 SFMBT2 SFT2D1 SFT2D2 SFXN2 SGCE SGPP1 SGPP2 SGTA SH3PXD2A SHC2 SHCBP1 SHH SHMT1 SIAH2 SIGIRR SIGLEC11 SIPA1 SIPA1L1 SIPA1L2 SIRT4 SLC10A3 SLC11A2 SLC16A12 SLC16A3 SLC17A3 SLC19A1 SLC1A4 SLC1A6 SLC20A2 SLC22A17 SLC25A11 SLC25A15 SLC25A16 SLC25A21 SLC25A24 SLC25A29 SLC25A37 SLC25A4 SLC25A40 SLC25A43 SLC25A5 SLC27A2 SLC27A5 SLC29A1 SLC2A12 SLC2A4 SLC30A1 SLC30A2 SLC30A3 SLC31A1 SLC35A2 SLC35A3 SLC35B2 SLC35D1 SLC35D2 SLC36A4 SLC38A1 SLC38A5 SLC39A11 SLC39A13 SLC39A14 SLC39A6 SLC39A9 SLC3A2 SLC41A2 SLC43A1 SLC43A3 SLC44A3 SLC4A5 SLC4A8 SLC5A3 SLC5A5 SLC5A8 SLC5A9 SLC6A1 SLC6A11 SLC6A3 SLC8A1 SLC9A4 SLC9D1 SLCO1B1 SLCO3A1 SLCO4C1 SLFN13 SMARCD2 SMCHD1 SMPD1 SMPD2 SMU1 SMURF2 SNAP29 SNAPC1 SNRPD3 SNRPN SNX13 SNX5 SNX6 SNX9 SORD SOS1 SOS2 SOX2 SOX8 SP1 SP2 SP5 SP6 SPAG7 SPAG9 SPATA2 SPC24 SPCS1 SPCS3 SPINK2 SPINT1 SPINT2 SPN SPRED1 SPRING1 SPRY3 SPSB1 SPTAN1 SPTBN2 SPTLC2 SPTLC3 SQLE SRD5A1 SRFBP1 SRGAP1 SRI SRMS SRP54 SRR SSH1 SSR1 SSR4 SSTR1 SSTR2 ST3GAL4 ST6GALNAC1 ST6GALNAC4 STAB1 STARD3 STARD3NL STARD8 STAT6 STAU2 STC1 STEAP1 STK11 STK17A STK36 STK39 STOML1 STOX2 STRBP STS STT3B SUCLA2 SULT1C2 SULT1E1 SYMPK SYNE1 SYNPO2L SYT5 SYTL2 SYTL4 SYTL5 TAC4 TACR2 TAF13 TAF2 TAF4B TAL1 TARDBP TAS1R1 TAS1R3 TAS2R10 TASP1 TAT TBC1D2 TBC1D22A TBC1D5 TBL1X TBL2 TCEAL1 TCF7L1 TCFL5 TCN2 TDP1 TDRD1 TDRD9 TDRKH TESK2 TFAP2A TFB2M TFDP2 TFPI2 TFPT TGFA TGFB1 TGFB2 TGFBR1 TGIF1 THAP4 THAP8 THBS3 THG1L THNSL1 THOC2 THOP1 TIAM2 TIFA TIGD1 TIMM17A TIMM17B TIMP4 TJP2 TLE6 TLN1 TLR3 TM2D1 TM4SF1 TM9SF1 TMC6 TMCO1 TMED10 TMED2 TMED9 TMEM108 TMEM11 TMEM121 TMEM123 TMEM126A TMEM164 TMEM186 TMEM37 TMEM41A TMEM44 TMEM45B TMEM63B TMEM64 TMEM67 TMEM69 TMEM70 TMEM91 TMEM98 TMF1 TMTC2 TMTC3 TMTC4 TNFRSF11B TNFRSF21 TNFSF14 TNFSF15 TNFSF9 TNNI2 TNNT2 TOB2 TOM1 TOM1L1 TOMM20 TOP2B TOR1AIP2 TOR1B TOR2A TP53 TP53RK TPD52L1 TPMT TPST1 TRADD TRAF1 TRAF2 TRAF5 TRAIP TRAPPC6A TRIB2 TRIM32 TRIM58 TRIM6 TRIP10 TRMT1 TRPV6 TRUB1 TSC22D1 TSEN34 TSFM TSNAX TSPAN17 TSPAN19 TSPAN3 TSPAN6 TSPO TSPYL1 TSPYL4 TSPYL5 TSSC4 TTC19 TTC21A TTC7A TTYH3 TUBAL3 TUBB TUSC1 TUSC3 TWSG1 TYK2 UBE2W UBL7 UBQLN4 UBR1 UCHL3 UCHL5 UGCG ULBP1 ULBP3 UNC13D UNC93B1 UPK3A UPK3B UPP1 UQCRC1 UQCRFS1 USP1 USP13 USP28 USP35 USP43 USP53 UTP20 VASH1 VAT1 VAV2 VEGFC VENTX VIPR2 VKORC1 VKORC1L1 VSIG1 VWCE WDR13 WDR18 WDR53 WEE1 WFIKKN1 WNT10A WNT5B WNT9A WSB1 XAB2 XAF1 XBP1 XK XKR4 XKRX XPOT XRCC1 XRCC2 XRCC5 YIF1A YPEL3 ZBTB38 ZBTB41 ZBTB44 ZCCHC12 ZDHHC13 ZDHHC14 ZDHHC20 ZDHHC21 ZDHHC3 ZFAND1 ZFHX2 ZFHX4 ZFP42 ZFX ZGPAT ZIC1 ZIC3 ZIK1 ZMAT3 ZMYND15 ZNF132 ZNF14 ZNF160 ZNF217 ZNF223 ZNF225 ZNF24 ZNF248 ZNF253 ZNF257 ZNF264 ZNF266 ZNF273 ZNF276 ZNF292 ZNF311 ZNF320 ZNF334 ZNF335 ZNF347 ZNF350 ZNF358 ZNF367 ZNF416 ZNF417 ZNF425 ZNF430 ZNF432 ZNF442 ZNF454 ZNF460 ZNF483 ZNF486 ZNF493 ZNF503 ZNF513 ZNF524 ZNF526 ZNF532 ZNF562 ZNF563 ZNF576 ZNF577 ZNF593 ZNF595 ZNF613 ZNF626 ZNF664 ZNF669 ZNF670 ZNF682 ZNF69 ZNF704 ZNF710 ZNF713 ZNF717 ZNF75A ZNF77 ZNF91 ZNF93 ZP2 ZSWIM4 ZXDB

Column: Table5.XLSX-Intersection_of_the_three_modul-Intersection_of_the_three_modules
Caption: Click here for additional data file
Genes (205): ADAM19 AOAH AP1S2 APBB1IP ARHGAP25 ARHGAP30 ARHGEF6 ARSB ATP8B4 AXL BIRC3 BMP2K BTK C3AR1 CARD8 CCND2 CCR1 CD163 CD209 CD226 CD274 CD44 CD53 CD80 CD84 CD86 CLEC2B CLEC2D CLEC4A CLEC4G CLEC7A CMKLR1 CORO1C CPVL CR1 CSF2RB CTSC CTSS CXCR4 CYBB CYP1B1 CYSLTR1 CYSLTR2 DAB2 DOCK10 DOCK11 DOCK2 DOCK8 EPB41L3 ETS1 EVI2A EVI2B F13A1 FAM78A FAS FCGR2A FCGR2B FGD3 FGL2 FLI1 FMNL3 FNBP1 FYN GAB3 GIMAP1 GIMAP2 GIMAP4 GIMAP6 GIMAP7 GIMAP8 GLIPR1 GNB4 GNG2 GPNMB GPR137B GPR34 GPR65 GPR82 GRIN3A HAVCR2 HCLS1 HSD11B1 IFI16 IFIH1 IFIT2 IGSF6 IL10RA IL15 IL18R1 IL2RA IL7 IL7R INPP5D IQGAP2 IRF8 ITGA4 ITGAL JAK2 KBTBD8 KCNA3 KCNMA1 KIAA1549 KLHL6 LACTB LAP3 LAPTM5 LCP1 LCP2 LHFPL2 LIPA LITAF LPXN LRRC8C LYZ MAF MAFB MDFIC MFSD1 MNDA MPEG1 MRC1 MS4A4A MS4A6A MS4A7 MSR1 MYO5A NCF2 NLRP3 NPL OGFRL1 OVOL2 P2RX7 P2RY13 P2RY14 PDCD1LG2 PDE4B PIK3AP1 PIK3CG PLA2G7 PLCL2 PLEK PLEKHA2 PLXNC1 PPP1R16B PREX1 PRKCH PTGER4 PTPN22 PTPRC PXK RAB8B RARRES1 RASA3 RASGRP1 RASGRP3 RASSF2 RCSD1 RGS1 RGS18 RNASE6 SAMD9 SAMD9L SAMHD1 SAMSN1 SDCBP SERPINB9 SH3BGRL SIGLEC8 SLA SLC1A3 SLC9A9 SLCO2B1 SNX10 SOD2 SPIRE2 SRGN ST8SIA4 STAT4 STK10 SUCNR1 SYK TAGAP TASL TBC1D2B TBC1D4 TDO2 TGM2 TIAM1 TIMD4 TLR2 TLR4 TLR7 TLR8 TM6SF1 TNFAIP3 TNFAIP8 TNFRSF1B TNFSF13B TNFSF8 TNS3 TPK1 TRIM22 VNN2 VSIG4 WIPF1
